Paper: PMC11825944
Gene lists read by software from the paper's tables and supplementary files (Rummagene). Names were converted to human gene symbols, whatever the organism studied; row order is not kept.

Column: 41598_2024_Article_76801.nxml-Table_1-Genes
Genes (37): ADAMTSL4, ALG8, BCAT1, BMP8A, BRD4, CCNE1, CTSS, ECM1, ENSA, EPHX3, ETFRF1, FGFR3, GAB2, GOLPH3L, GTPBP4, HEYL, HORMAD1, HPCAL4, INTS4, KAT6A, KCTD21, KRAS, LARP4B, MACF1, MCL1, MECOM, MYC, NDUFC2, NELFA, NSD2, NT5C1A, PABPC4, PDE11A, PLB1, RNF144B, TACC3, WDR37

Column: 41598_2024_Article_76801.nxml-Table_2-Genes
Genes (15): CCSER1, CREBBP, ERICH1, EVI2B, FBXO25, LPAR6, LRP1B, MAP2K4, MAPKBP1, NF1, PPP2R2A, RB1, TDRP, WWOX, ZNF596

Column: 41598_2024_76801_MOESM1_ESM.pdf-2-11q14_1
Genes (9): AAMDC, ALG8, GAB2, INTS4, KCTD14, KCTD21, NDUFC2, THRSP, USP35

Column: 41598_2024_76801_MOESM1_ESM.pdf-2-1p34_3
Genes (7): BMP8A, HEYL, HPCAL4, MACF1, NT5C1A, PABPC4, PPIE

Column: 41598_2024_76801_MOESM1_ESM.pdf-2-12p12_1
Genes (6): BCAT1, DNAI7, ETFRF1, IRAG2, KRAS, LMNTD1

Column: 41598_2024_76801_MOESM1_ESM.pdf-2-4p16_3
Genes (8): FAM53A, FGFR3, LETM1, NELFA, NSD2, SLBP, TACC3, TMEM129

Column: 41598_2024_76801_MOESM1_ESM.pdf-2-10p15_3
Genes (6): ADARB2, GTPBP4, IDI1, IDI2, LARP4B, WDR37

Column: 41598_2024_76801_MOESM1_ESM.pdf-4-Genes
Genes (11): CTSS, ECM1, FGFR3, GOLPH3L, HEYL, KAT6A, LARP4B, NELFA, NSD2, RNF144B, TACC3

Column: 41598_2024_76801_MOESM1_ESM.pdf-5-Genes
Genes (17): ADAMTSL4, ALG8, BMP8A, ENSA, EPHX3, ETFRF1, GTPBP4, HPCAL4, INTS4, KCTD21, MACF1, NDUFC2, NT5C1A, PABPC4, PDE11A, PLB1, WDR37

Column: 41598_2024_76801_MOESM1_ESM.pdf-6-b
Genes (6): ERICH1, EVI2B, MAPKBP1, RPAP1, TDRP, ZNF596
